Paper: PMC12790806
Gene lists read by software from the paper's tables and supplementary files (Rummagene). Names were converted to human gene symbols, whatever the organism studied; row order is not kept.

Column: v1.xml-Table_4-Gene_Name
Genes (10): PFN2, MYO1B, NRGN, BASP1, LRRC1, WARS1, PLA2G4C, RCN3, SOD2, LXN
